Paper: PMC13757164
Gene lists read by software from the paper's tables and supplementary files (Rummagene). Names were converted to human gene symbols, whatever the organism studied; row order is not kept.

Column: 13578_2026_1633_MOESM1_ESM.docx-0-Gene
Genes (11): ACKR3, ATP5F1B, COX6B1, CXCL12, FZD2, FZD4, GDF6, NDUFAB1, SDHA, TNFRSF11B, WNT4
